Source: Rummagene, which extracts columns of genes from supplementary tables. Genes are given as human symbols even where the study used another organism, and not in the table's order.

Genes (8): MET, APAF1, PTEN, ZEB1, ALDH1A1, ING5, KEAP1, AREG
Column: jcav09p1966.nxml--Target_genes
Caption: were also reported to have associations with cisplatin and paclitaxel resistance in OC (Table **1**)  MicroRNAs and chemotherapy resistance in ovarian cancerRB1, p21, BCL10, Caspase-7ZEB1p53 networksPTENAPAF1Notch3ING5AREGALDH1KEAP1Pactitaxel resistanceIKKβ, HIF-1A, HIF-2ACisplatin/Pactitaxel resistanceCisplatin resistanceMET

Paper: PMC5995945
